Paper: PMC11032577
Source: Rummagene, which extracts columns of genes from supplementary tables. Genes are given as human symbols even where the study used another organism, and not in the table's order.

Column: ALZ-20-2873.nxml-TABLE_3-Unnamed_0
Genes (11): OR51M1, OR8U3, GTF2H4, MUCL3, VARS2, OR51B5, OR51B6, TSBP1, OR51B4, DDR1, OR51B2

Column: ALZ-20-2873-s002.pdf-2-Gene
Genes (14): ZNF584, SLC5A6, ZNF596, SLC5A9, OR8D2, SLC12A8, OR10A6, OR2G3, OR2G2, ZNF429, OR51B6, ZNF708, ZNF155, OR2W1

Column: ALZ-20-2873-s002.pdf-4-Gene
Genes (12): OR51V1, OR2G3, OR51B5, OR4B1, OR8B3, OR10A6, OR51B6, OR2G2, OR2W1, OR10AD1, OR8B2, OR8D2

Column: ALZ-20-2873-s002.pdf-7-Unnamed_0
Genes (22): PKD2L1, EXO1, DIDO1, TECPR2, HSPG2, TAF7, MYO18B, BLOC1S2, LDLRAD2, SYNE1, TRPM1, MRPL34, CWF19L1, BABAM1, MKI67, FRAS1, KCNJ11, PTPRE, CUBN, ABHD8, ZFTRAF1, CEP89
